Paper: PMC12615452
Source: Rummagene, which extracts columns of genes from supplementary tables. Genes are given as human symbols even where the study used another organism, and not in the table's order.

Column: fpsyg-16-1640823.nxml-Table_4-Hypothesis
Genes (6): H1-1, H1-2, H1-3, H1-4, HMX1, RLN2
